Gene lists read by software from the paper's tables and supplementary files (Rummagene). Names were converted to human gene symbols, whatever the organism studied; row order is not kept.

Genes (10): TIGIT, PVRIG, HAVCR2, CD28, VSIR, CD40, CD226, ICOS, TNFRSF4, CTLA4
Column: nihms-1061955.nxml--T_cells
Caption: According to the current published studies, we summarized 14 groups of immune checkpoints in **Table 1**  Immune checkpoints expression across three cell types categorized into different receptor-ligand pair groupsPD-1GAL9TIM3TIGITCD226CD112RCD28CTLA-44–1BB (CD137)CD40OX40ICOSVISTA

Paper: PMC6941417
